Paper: PMC10924007
Source: Rummagene, which extracts columns of genes from supplementary tables. Genes are given as human symbols even where the study used another organism, and not in the table's order.

Column: 18_2024_5172_MOESM5_ESM.xlsx-Sheet1-Table_S4_MiRNAs_that_are_predicted_to_bind_to_LUESCC_and_its_target_genes
Genes (401): USB1, CLOCK, TUBB4B, FHIP2A, DNAJC11, ADRB2, CFL2, COX7C, XXYLT1, LBHD1, ITPRIPL2, DENND10, SLC3A2, USP33, ZNF114, DPH2, SUCO, GMFB, SLC2A6, MMACHC, H6PD, NOL9, H2AC12, TP53RK, KNOP1, WRNIP1, SERPINB13, C5orf22, COA4, METTL1, ALS2CL, AP4E1, ICA1L, PCBP1, SACK1H, UHMK1, H3C13, FDFT1, HGH1, TRAPPC8, MMP1, MSMO1, SFXN3, SCD, CCN5, HEATR6, CDCA4, FEZ1, LRRC20, FAM120AOS, ACP1, PPP2R1B, IRS1, CBX3, CTPS1, B3GALT6, MAVS, ALDH1A3, MAN2C1, SFT2D2, MMRN2, MREG, ADAT1, QSER1, NADK, SLC27A4, NABP1, NOCT, LPGAT1, H2BC9, IDI1, RTKN, CAPZA2, HES2, TMEM69, UGCG, UNC5B, GCLC, KIAA1549, FADS1, TOR1A, SLC7A5, RPL7L1, DIS3L, TSLIG3B, NRSN2, TINF2, CMTM4, KIAA0040, PTPRG, CNDP2, TXNDC11, EIF5A, EGFR, ANXA3, IL6, SLC36A1, RASGRF1, ARHGEF39, MAP3K20, MTOR, H2BC7, SLC25A11, SLC35D1, URM1, SET, CYB561A3, AK4, H2BC13, GLIPR1, WARS1, PNO1, OBSL1, LRRC41, TST, RPRD2, ATXN10, CCDC125, PHYKPL, PARP12, FADS3, NF2, SLC35C1, TSPAN31, CISD3, CYP4V2, PUDP, EXOSC2, DUSP10, TMPO, XPNPEP1, KLHDC7A, PNKP, PDCD7, KCTD12, XRCC3, ANTXR1, GLUL, TUSC1, ZNF70, PPP1R10, SLC37A4, ENTPD7, ACADSB, ZMIZ1, NUP155, VKORC1L1, FTSJ1, SUMO1, SMARCD1, MIER3, ARPIN, ADIRF, ABCE1, SLC25A35, CFAP251, DHX33, PTPRF, ESRP2, ANAPC16, CEBPA, LETM1, BAHCC1, AJUBA, NFYC, TBC1D13, SERPINA1, SLC16A13, SACM1L, MRPS26, EDARADD, PCDH10, BICRAL, MPDU1, UQCRQ, GATC, LOXL4, PTBP3, CCNG1, YARS1, PHLDA3, COA7, SAA1, CCND1, ADAMTS1, SRRD, IRAK1, RND3, GAREM2, MOB1A, SLC1A4, CCNQ, DNAH1, NHERF1, PDZD2, CTDSPL, EXOSC6, TMEM138, ALPP, TOMM40, ANXA8, KLHL23, H2BC10, PORCN, CHAMP1, TMX1, SAPCD2, PRR11, CDKN1A, DCAKD, VSIG1, H3C10, DKK1, NTNG2, ASF1B, RGS9, IL7R, CCDC9B, BNC1, BOK, NPTXR, SOCS2, DBNL, SLC6A9, SFXN2, SENP5, DUSP4, PHF6, CCNY, ZBED1, ZNF672, MN1, FLOT1, CAV1, CITED2, TUBG1, SLC35F5, KCTD15, ARL8B, CNOT11, ANXA8L1, H4C8, AP5S1, TMED4, HDDC3, DTD2, CHPF, GBA2, RAD54L2, ACLY, TLCD3A, IER5L, H4C9, MCRIP1, FLG, ST3GAL1, PAK6, EID2, S100A16, TYSND1, PPCS, RNASEH2C, STARD4, EME2, MAGEA4, VCL, WIPI1, GPS1, EIF4EBP2, RBM38, ST6GALNAC2, ABHD15, GALE, PGP, ACTG1, LDHA, CEP55, UHRF1, GAS2L1, DAZAP2, OXA1L, NF1, EIF1AX, G6PD, CD24, OXLD1, KRT80, TRAM2, MEAK7, H2AC4, TCTN3, RAB31, TCHP, LRP8, IL27RA, SLC39A3, NXT2, CCDC78, SLC35B4, ACO1, FGF2, KIF2A, ACSF3, UBE2J1, SAMD1, RIPK4, TKFC, MFAP3, NDUFAF3, XBP1, NDST1, COPS7A, APCDD1L, H2AC14, LYPLA2, EIF5A2, AVPI1, ORMDL1, H4C3, MBD3, H4C5, PISD, RNF41, RNF207, ACSS1, GLO1, HYAL1, ZNF362, SIGMAR1, TMOD2, B3GALNT2, FLNA, NAV1, IL6ST, SPATA2L, SOX4, CAV2, MAD2L1, GNB1, CORO2A, ATP11A, MBTPS2, CES2, HNRNPA2B1, P3H2, SLC29A3, CYREN, ABCF2, WDR77, TMEM14B, THBS1, HR, TTC39C, TMEM203, VSIG10, IDH1, SNF8, MICALL1, C5, SLC47A2, FBXO32, RUNX2, SLC35F6, SLC29A2, MORC4, SFXN1, CA2, GADD45A, MRPL19, NR2F2, TLCD1, GNE, NUDT18, RCC2, ATP2A2, AMER1, H3C8, ANKRD16, SNX17, TP73, KDELR3, PLEKHG2, GPR87, CDC42SE1, IARS2, DAP, H2AC13, POLR3K, ALDH3A2, NUCKS1, H2AC15, PSEN2, NIPAL1, FGFBP1, NATD1, AFAP1L2, MPI, SLC26A2, DELE1, FAM169A, PTHLH

Column: 18_2024_5172_MOESM5_ESM.xlsx-Sheet1-Unnamed_4
Genes (407): ITPR2, TOMM22, BACE1, TLE5, MRFAP1, EIF3F, GRN, SEZ6L2, DNM3, LGALS9, CPEB3, ZFYVE21, FHIP1A, ZNF585A, SAT1, SBK1, MKNK2, FOXP4, CPVL, KDM6B, ZNF273, B4GALT1, REEP5, COPS8, ZNF597, ELP1, CTTN, ZNF845, GFPT1, ZNF714, UBE2L6, PANX2, RBFOX2, MYH14, TLR3, PRPF3, MAML2, BTN3A1, KLHL31, NHSL1, ZNF12, MAZ, SSR2, SCAPER, NECAP1, BCL7A, MPHOSPH10, TNFAIP2, THOC7, EPCAM, POFUT2, WBP11, MBD6, RRBP1, ZBTB7A, NACC1, CEP126, NUDCD3, RGS19, KIAA1217, SF3B2, ITGA1, ZNF211, PIP4P2, TMEM33, OTUB2, DSC2, ROM1, DNAJC6, NGFR, RASSF3, NDUFS2, CD276, KDM2A, CRABP2, RPL26L1, TCF3, PBXIP1, LPP, NLRP1, LTBP2, KCTD20, ZNF484, ZW10, NOSIP, MESD, PDSS2, GNA11, IFITM2, SCEL, NFKBIB, PTK2B, ZNF227, RAC1, ELK4, PRPF6, PTPRJ, SH3PXD2A, COL1A1, SCRN1, CEP20, CLSTN1, RNF24, SORL1, NHSL3, IGF2BP3, ZNF367, GABRA3, STK40, PCNX3, SEMA6B, ANKRD11, EPB41L1, NCKAP5, IKZF2, FUT3, HDGFL2, ECE1, GNPDA1, GRB7, SNX29, UBXN7, ZNF721, DCP2, DHX37, CDK6, PHF3, SASH1, CLDN4, HELZ2, BICD2, DHFR2, NOLC1, USPL1, ZDHHC18, BIRC5, GOLGA8N, CNOT12, INCENP, TRIP10, MPZL3, CHRM3, ADAM19, EXOC5, LONP1, UNKL, FAM32A, ZBTB43, FOXN3, SYNJ2BP, PPP1R18, TSC22D4, MAGT1, ABI3BP, LIPH, DCAF6, CDS2, PHF1, HSDL2, N4BP3, DROSHA, PLD3, ETV5, TRAF3, FNBP1, APEH, STYX, SERPINB5, FRRS1, ZNF41, ICAM1, MEX3D, TMPRSS4, DLG4, SART1, ARRB2, ADAM15, DDIT4, ARHGAP21, CIRSR, LYPD3, ZNF121, S100A14, PLXNA1, NECTIN4, AKIRIN1, IER3, MAK16, LEPR, ASCC2, KPNA5, CCDC32, MBNL3, DCBLD2, GANAB, TSPAN9, TBC1D10B, DNAI7, TLE3, ZBTB4, CD164, NUMA1, IFI6, ZCCHC2, IGF2R, HABP4, TMPRSS11E, CFAP20DC, TRIML2, PTPN11, EMC6, HDAC1, MAP1S, LIPA, COL4A1, G3BP2, KLHDC10, GREB1, LIMK1, GNAI2, MAPK10, OGFR, GDI1, ZNF823, MEX3A, IFIH1, KRABD5, APH1B, PADI3, SNRNP48, EYA3, MMP15, RAP1GAP, RFX3, RAET1L, ENSA, GPNMB, LSR, KIF1C, BAZ1A, BLOC1S6, DOT1L, GLTP, ZNF219, TRPV3, DCUN1D3, LMTK3, FBXO16, ZNF629, ANKRD52, USP32, SHLD2, SLC2A3, ATP2B4, NENF, PGM2L1, CALB2, EXTL3, TOX2, KLHDC3, PLEKHB2, PAFAH1B2, SSH1, DENND5A, TP53, MAPK6, KIAA0319, RGS3, CEL, CSK, ZNF138, ARHGAP18, TRAK1, PPT1, MKRN2OS, ZNF616, PLEKHA2, CLIP1, THRA, FMN1, ZNF84, ILK, ZDHHC16, CELF1, NCSTN, AMOTL1, MUC16, LPCAT1, TRAPPC1, PGAP6, MUC1, ZNF791, COL17A1, ZNF33B, ERO1A, STX2, THBS4, SETD7, SPINT1, IL17RC, USP37, DOCK6, UBE2O, CLIP2, PREX1, LCOR, ZSCAN29, ITGB1, TM4SF1, NFE2L1, SIRT2, ZNF440, SLITRK6, VPS53, TMTC2, CAPS2, IFI44, MFN1, MTSS2, ZFHX3, CBX6, KIAA0513, CASP7, PRDX4, CDK16, DDX23, ZNF107, ZNF766, ZNF184, PERP, TMEM255A, TTC33, CAMLG, LIMS1, RBAK, PHACTR2, JMY, DNMBP, RNASE7, ZSCAN30, C9orf78, FKBP7, PPIP5K2, RNASEL, ELFN2, TMEM63A, TJP3, ERMP1, ZKSCAN1, SLC12A6, TBC1D9, ERP27, DLG5, STX12, CS, MMUT, EVI5L, ZNF664, ACP3, SLC6A8, IRAK2, DDAH2, ABLIM3, SMTN, CREBL2, DENND11, DGKD, ADGRE5, HDAC9, ZNF680, SUN2, TLR6, C2CD2, CDK14, ARHGEF3, KSR2, AP2A1, NDRG4, AKAP6, MIDN, TPM4, STAP2, KIF1B, CASP14, MT-ND1, CALR, ORC3, ANKRD33B, AKAP12, PFKL, UNC13B, GOLGA2, P4HB, PODXL, FMNL1, SLC9A2, KDM2B, ACO2, CPT1A, SETBP1, CDC50A, SAMD4B, ARID3A, SULT2B1, ZNF805, RAD23A, RIT1

Column: 18_2024_5172_MOESM6_ESM.xlsx-Sheet1-Table_S5_The_correlation_between_the_expression_of_genes_positively-regulated_by_LUESCC_and_the_prognosis_n_401
Genes (395): ITPRIPL2, MPDU1, HNRNPA2B1, HGH1, PTBP3, SOCS2, COA4, H4C5, CCDC78, NF2, MBTPS2, RNF41, SAPCD2, GNB1, FTSJ1, PDZD2, B3GALT6, MPI, G6PD, CORO2A, RND3, RUNX2, PGP, VSIG1, TST, CDCA4, BOK, EME2, CFAP251, MCRIP1, GALE, SLC25A35, MBD3, RNASEH2C, ACP1, SLC29A2, NUP155, STARD4, DELE1, ANXA8L1, IRS1, NDST1, PLEKHG2, IRAK1, TSPAN31, OXA1L, GPR87, SFT2D2, ZBED1, NOCT, FDFT1, SNX17, LRRC20, TCTN3, SLC37A4, KCTD12, CYP4V2, TLCD3A, KCTD15, AFAP1L2, EIF5A2, SPATA2L, ORMDL1, H3C8, IL7R, PCDH10, SET, ESRP2, METTL1, DUSP4, SUMO1, ZNF70, TOR1A, MEAK7, PHF6, TMOD2, OBSL1, FADS1, TMEM203, FLG, EIF1AX, ASF1B, OXLD1, H2AC4, VKORC1L1, SLC27A4, KNOP1, RGS9, EXOSC2, ARHGEF39, CES2, H2BC7, SLC47A2, TRAPPC8, CEBPA, SLC35F6, MOB1A, ANTXR1, FAM120AOS, CAV1, CCNG1, MAGEA4, PTPRG, XBP1, UHRF1, SLC35D1, IL6ST, CISD3, CAV2, HEATR6, ARL8B, RAD54L2, MTOR, SLC35F5, SLC39A3, DUSP10, NHERF1, XXYLT1, YARS1, SLC6A9, TYSND1, NAV1, SAMD1, HYAL1, NR2F2, XRCC3, IDH1, SLC1A4, ANKRD16, KLHDC7A, LRP8, H6PD, TMEM138, THBS1, COPS7A, PTHLH, AP4E1, CCDC125, UGCG, GBA2, NTNG2, FBXO32, TTC39C, MFAP3, ST3GAL1, SLC7A5, CA2, SACM1L, SLC16A13, CDKN1A, CCN5, IDI1, EIF5A, VCL, SMARCD1, NATD1, SLC35B4, AP5S1, USP33, HR, DKK1, ACTG1, HDDC3, CAPZA2, RIPK4, TSLIG3B, ATP2A2, IER5L, CTDSPL, ACLY, DBNL, RASGRF1, SENP5, PPP1R10, ICA1L, ABCE1, SACK1H, ALDH3A2, TBC1D13, GATC, PHYKPL, USB1, WIPI1, TLCD1, CCND1, NABP1, EDARADD, P3H2, H3C13, POLR3K, ADAT1, H4C3, EID2, FGFBP1, ABHD15, H4C9, CITED2, NUCKS1, H2AC13, ATP11A, CHPF, ADAMTS1, LDHA, ACSF3, ST6GALNAC2, QSER1, SLC25A11, UQCRQ, PRR11, KIAA1549, H2BC9, H4C8, FGF2, C5orf22, SOX4, ARPIN, MMRN2, TKFC, DNAJC11, ZMIZ1, DAP, ALPP, SLC26A2, B3GALNT2, CNDP2, SFXN1, RPL7L1, EIF4EBP2, PUDP, FADS3, PORCN, DCAKD, GLUL, RAB31, ZNF672, PCBP1, ANAPC16, FLOT1, H3C10, TP73, ZNF114, UHMK1, SAA1, WARS1, TCHP, KIAA0040, TMEM69, RTKN, NADK, NPTXR, GPS1, MRPS26, GLIPR1, PPP2R1B, ENTPD7, MREG, ACSS1, LBHD1, CEP55, AMER1, BNC1, ACADSB, SIGMAR1, PAK6, FHIP2A, PNO1, AJUBA, GCLC, TUBG1, FLNA, HES2, SLC29A3, CYREN, SLC35C1, CMTM4, WDR77, GNE, TOMM40, MAP3K20, ANXA8, AVPI1, COX7C, MORC4, CYB561A3, FEZ1, URM1, KRT80, TUSC1, KIF2A, MRPL19, ADRB2, ADIRF, LRRC41, NOL9, DAZAP2, CNOT11, UBE2J1, BAHCC1, CHAMP1, KLHL23, MMP1, TUBB4B, CCNY, SLC36A1, MMACHC, SERPINA1, GADD45A, NUDT18, SUCO, DPH2, CCDC9B, TP53RK, PHLDA3, PSEN2, SERPINB13, H2BC10, LPGAT1, TINF2, H2AC15, MAD2L1, PDCD7, LETM1, CLOCK, FAM169A, CBX3, GAS2L1, SLC3A2, NF1, RCC2, EGFR, ZNF362, TRAM2, CTPS1, IL27RA, KDELR3, CFL2, RNF207, TXNDC11, PARP12, MICALL1, PISD, NDUFAF3, ABCF2, AK4, PPCS, SRRD, TMX1, RPRD2, SLC2A6, PNKP, TMEM14B, SFXN2, COA7, C5, CDC42SE1, MAVS, NIPAL1, H2BC13, IARS2, NXT2, ACO1, H2AC14, GAREM2, NFYC, BICRAL, UNC5B, LOXL4, VSIG10, WRNIP1, LYPLA2, CCNQ, TMPO, ALDH1A3, APCDD1L, ANXA3, DNAH1, ATXN10, MIER3, SFXN3, XPNPEP1, SCD, RBM38, MN1, EXOSC6, DTD2, SNF8, DENND10, H2AC12, DHX33, CD24, TMED4, S100A16, GMFB, PTPRF, DIS3L
